Source: Rummagene, which extracts columns of genes from supplementary tables. Genes are given as human symbols even where the study used another organism, and not in the table's order.

Genes (6): CCND1 CCNE1 CDKN2A MYC PTEN RB1
Column: cancers-12-01832.nxml--Gene
Caption: and CNVs of MBC differed from those reported in other breast carcinoma types. Thus, **Table 1**  Comparison of mutations of metaplastic breast carcinoma (MBC) compared with invasive ductal carcinoma (IDC) seriesTP53PIK3CATERTKMT2DPIK3R1PTENRB1NF1HRASARID1AGNASAPC

Paper: PMC7408634
